Paper: PMC3946647
Gene lists read by software from the paper's tables and supplementary files (Rummagene). Names were converted to human gene symbols, whatever the organism studied; row order is not kept.

Column: v1.xml-Table_1-Gene
Genes (14): IL6 IL13 IL1B TNF IL17A IFNGR1 IL2 IL1R1 IL4 IL10 CXCL8 NFKB1 NFKB2 IL1R2
